Gene lists read by software from the paper's tables and supplementary files (Rummagene). Names were converted to human gene symbols, whatever the organism studied; row order is not kept.

Genes (14): ABCG2 CDX2 CES1 CES2 CYP3A4 EPCAM GAPDH LGR5 LYZ MUC2 SLC15A1 UGT1A1 VIL1 VIM
Column: 13287_2024_3685_MOESM1_ESM.docx-1-Gene_Symbol

Paper: PMC10905936
